Paper: PMC6829588
Gene lists read by software from the paper's tables and supplementary files (Rummagene). Names were converted to human gene symbols, whatever the organism studied; row order is not kept.

Column: cells-08-01251.nxml--Molecular_Target
Genes (10): ERBB2, CD274, TERT, EGFR, PTEN, KRAS, KIT, APC, PIK3CA, BRAF
